Gene lists read by software from the paper's tables and supplementary files (Rummagene). Names were converted to human gene symbols, whatever the organism studied; row order is not kept.

Genes (44): HSPA4, SDC4, HSPE1, NEDD9, TFRC, VDR, SYNGR2, TNFRSF18, GADD45A, HSPH1, PHLDA1, HSPD1, PMAIP1, BCL2L1, IL1R1, CD82, REL, PGAM1, HSPB1, PKM, BATF, SERPINH1, CTLA4, CSRNP1, CD83, TNFRSF9, AHR, LAPTM4B, SLC7A5, IL1R2, IL21R, FKBP4, TRAF3, F5, LAIR2, SERPINB9, HSPA1A, GCNT1, NAMPT, TNFRSF4, LAYN, TYMP, IL2RA, BAG3
Column: 262_2025_4291_MOESM6_ESM.docx-4-Gene

Paper: PMC12847592
